Source: Rummagene, which extracts columns of genes from supplementary tables. Genes are given as human symbols even where the study used another organism, and not in the table's order.

Genes (17): UQCRC2, TNFRSF11B, ATP6V0D2, COL1A1, SDHB, MMP9, BGLAP, SPP1, ENO1, ALPL, PKLR, PFKM, COX5A, HK2, LDHA, NDUFA1, NDUFB8
Column: 40104_2026_1498_MOESM1_ESM.docx-1-Gene_name

Paper: PMC13571327
